Paper: PMC11663634
Source: Rummagene, which extracts columns of genes from supplementary tables. Genes are given as human symbols even where the study used another organism, and not in the table's order.

Column: Table1.xlsx-NanoString_Immune_Gene_Panel-Supplementary_Table_1; Table5.xlsx-Supp_Tab_5_Mayo_Samples-Supplementary_Table_5; Table5.xlsx-Supp_Tab_5_Mayo_Samples-Unnamed_4; Table5.xlsx-Supp_Tab_5_Mayo_Samples-Unnamed_8; Table5.xlsx-Supp_Tab_5_Mayo_Samples-Unnamed_12
Genes (735): ABCB1, ABCC4, ABCF1, ABL1, ACVR1B, ACVRL1, ADA, ADIPOQ, ADIPOR2, ADM2, AEN, AGTR1, AHR, AICDA, AIRE, AKT3, ALAS1, ANGPT1, ANGPTL1, ANXA6, APOM, APP, AR, ARG1, ARG2, ARHGDIB, ATG10, ATG12, ATG16L1, ATG5, ATG7, ATM, AVPR1A, AVPR2, B2M, B3GAT1, BATF, BATF3, BAX, BCAP31, BCL10, BCL2, BCL2L11, BCL3, BCL6, BDNF, BID, BLNK, BMP2, BMP4, BMP8A, BMP8B, BRAF, BST1, BST2, BTK, BTLA, C1QA, C1QB, C1QBP, C1R, C1S, C2, C3, C4BPA, C5, C6, C7, C8A, C8B, C8G, C9, CALCA, CALCRL, CALR, CAMP, CANX, CARD9, CASP1, CASP10, CASP2, CASP3, CASP8, CBLB, CCL11, CCL13, CCL15, CCL16, CCL17, CCL18, CCL19, CCL2, CCL20, CCL21, CCL22, CCL23, CCL24, CCL26, CCL3, CCL4, CCL5, CCL7, CCL8, CCN1, CCND3, CCR1, CCR10, CCR2, CCR5, CCR6, CCR7, CCR8, CCRL2, CD14, CD160, CD163, CD164, CD19, CD1A, CD1D, CD2, CD209, CD22, CD24, CD244, CD247, CD27, CD274, CD276, CD28, CD34, CD36, CD3D, CD3E, CD4, CD40, CD40LG, CD44, CD46, CD48, CD5, CD53, CD55, CD58, CD59, CD6, CD7, CD70, CD74, CD79A, CD79B, CD80, CD81, CD82, CD83, CD86, CD8A, CD8B, CD9, CD96, CD99, CDH5, CDKN1A, CEACAM1, CEACAM6, CEACAM8, CEBPB, CETP, CFB, CFD, CFH, CFI, CFP, CHGB, CHIT1, CHUK, CIITA, CISH, CKLF, CLCF1, CLDN4, CLEC4A, CLEC4E, CLEC5A, CLEC6A, CLEC7A, CLU, CMKLR1, CMTM8, CNTFR, CR1, CR2, CRABP1, CRABP2, CRADD, CRLF1, CSF1, CSF1R, CSF2, CSF2RB, CSF3R, CTF1, CTLA4, CTNNB1, CTSC, CTSG, CTSS, CUL9, CX3CL1, CX3CR1, CXCL1, CXCL10, CXCL11, CXCL12, CXCL13, CXCL14, CXCL16, CXCL17, CXCL2, CXCL8, CXCL9, CXCR1, CXCR2, CXCR3, CXCR4, CXCR6, CYBB, CYSLTR2, DEFB1, DEFB103A, DEFB103B, DEFB4A, DPP4, DUOX2, DUSP4, EBI3, EDN3, EDNRB, EEF1G, EGF, EGFR, EGR1, EGR2, ELP1, ENG, ENTPD1, EOMES, ERAP2, EREG, ESR1, ESRRA, ESRRG, ETS1, F2RL1, FABP4, FADD, FAS, FCAR, FCER1A, FCER1G, FCGR2A, FCGR2B, FCGRT, FGF11, FGF12, FGF17, FGF2, FGF7, FGF9, FGFR3, FKBP5, FLT1, FLT4, FN1, FOS, FOXP3, FYN, G6PD, GAPDH, GATA3, GBP1, GBP5, GDF15, GFI1, GHR, GLP1R, GNAI1, GNLY, GP1BB, GPI, GPR183, GUSB, GZMA, GZMB, GZMK, HAMP, HAVCR2, HFE, HLA-DOB, HPRT1, HRAS, HSPA5, ICAM1, ICAM2, ICAM3, ICAM4, ICAM5, ICOS, ICOSLG, IDO1, IFI16, IFI35, IFIH1, IFIT2, IFITM1, IFNA2, IFNAR1, IFNAR2, IFNB1, IFNG, IFNGR1, IFNL1, IFNL2, IGF1, IGF1R, IGF2, IGF2R, IKBKB, IKBKE, IKBKG, IKZF1, IKZF2, IKZF3, IL10, IL10RA, IL11RA, IL12A, IL12B, IL12RB1, IL13, IL13RA1, IL15, IL16, IL17A, IL17B, IL17D, IL17F, IL17RD, IL18, IL18R1, IL18RAP, IL19, IL1A, IL1B, IL1R1, IL1R2, IL1RAP, IL1RN, IL2, IL20, IL21, IL21R, IL22, IL22RA1, IL22RA2, IL23A, IL23R, IL26, IL27, IL2RA, IL2RB, IL2RG, IL3, IL32, IL33R, IL36R, IL4, IL4R, IL5, IL6, IL6R, IL6ST, IL7, IL7R, IL9, ILF3, INHBB, IRAK1, IRAK2, IRAK3, IRAK4, IRF1, IRF3, IRF4, IRF5, IRF7, IRF8, IRGM, ITGA2B, ITGA4, ITGA5, ITGA6, ITGAE, ITGAL, ITGAM, ITGAX, ITGB1, ITGB2, ITLN1, ITLN2, JAK1, JAK2, JAK3, JUN, KCNJ2, KDR, KIR3DL1, KIR3DL2, KIR3DL3, KIT, KITLG, KL, KLK6, KLKB1, KLRB1, KLRC1, KLRC2, KLRC3, KLRC4, KLRD1, KLRF1, KLRF2, KLRG1, KLRG2, KLRK1, LAG3, LAIR1, LAMP3, LCK, LCN10, LCN2, LCN6, LCP2, LEF1, LGALS3, LGMN, LIF, LIFR, LILRA1, LILRA2, LILRA3, LILRA4, LILRA5, LILRA6, LILRB1, LILRB2, LILRB3, LILRB4, LILRB5, LITAF, LTA, LTB4R, LTB4R2, LTBP2, LTBP3, LTBR, LTF, LY96, LYN, MAF, MALT1, MAP4K1, MAP4K2, MAP4K4, MAPK1, MAPK11, MAPK14, MAPKAPK2, MAPT, MARCO, MASP1, MASP2, MBL2, MBP, MCL1, MDK, MET, MIF, MME, MR1, MRC1, MS4A1, MSR1, MUC1, MX1, MYD88, NAMPT, NCAM1, NCF4, NCR1, NFATC1, NFATC2, NFATC3, NFIL3, NFKB1, NFKB2, NFKBIA, NFKBIZ, NGFR, NLRP3, NOD1, NOD2, NOS2, NOTCH1, NOTCH2, NOX4, NOX5, NPR1, NPR3, NR4A1, NR5A2, NRP2, NT5E, OAZ1, OSGIN1, OSMR, PAK3, PAX5, PDCD1, PDCD1LG2, PDCD2, PDGFB, PDGFD, PDGFRB, PDIA3, PECAM1, PGF, PIGR, PIK3R3, PLA2G2A, PLA2G2E, PLAAT4, PLAU, PLAUR, PLXNB3, PLXNC1, PML, PNOC, POLR1B, POLR1G, POLR2A, POU2F2, PPARG, PPBP, PPIA, PRDM1, PRDX1, PRF1, PRKCA, PRKCB, PRKCD, PRKCQ, PSMB10, PSMB5, PSMB7, PSMB8, PSMB9, PSMC2, PSMD7, PTAFR, PTGDS, PTGER4, PTGS2, PTK2, PTK2B, PTPN2, PTPN22, PTPN6, PTPRC, PYCARD, RAC3, RAET1G, RAF1, RAG1, RAG2, RARB, RARG, RASGRP3, RBP5, RBP7, RELA, RELB, ROBO3, RORC, RPL19, RPL8, RPS11, RTRAF, RUNX1, RXFP1, RXRG, S100A1, S100A10, S100A11, S100A5, S100A6, S100A8, S100A9, S1PR1, SCTR, SDC3, SDC4, SDHA, SELE, SELL, SELPLG, SEMA3D, SEMA3E, SEMA6A, SERPING1, SH2D1A, SHC3, SIGIRR, SKI, SLAMF1, SLAMF6, SLAMF7, SLC2A1, SLPI, SMAD3, SMAD5, SOCS1, SOCS3, SPINK5, SPP1, SRC, SSTR2, STAB2, STAT1, STAT2, STAT3, STAT4, STAT5A, STAT5B, STAT6, STC1, STING1, SYK, TAGAP, TAL1, TAP1, TAP2, TAPBP, TBK1, TBP, TBX21, TCF4, TCF7, TERT, TFRC, TG, TGFA, TGFB1, TGFB2, TGFB3, TGFBI, TGFBR1, TGFBR2, THY1, TICAM1, TIGIT, TIRAP, TLR1, TLR2, TLR3, TLR4, TLR5, TLR7, TLR8, TLR9, TMPRSS6, TNF, TNFAIP3, TNFAIP6, TNFRSF10C, TNFRSF11A, TNFRSF11B, TNFRSF12A, TNFRSF13B, TNFRSF13C, TNFRSF14, TNFRSF17, TNFRSF19, TNFRSF1B, TNFRSF21, TNFRSF4, TNFRSF8, TNFRSF9, TNFSF10, TNFSF11, TNFSF12, TNFSF13B, TNFSF15, TNFSF4, TNFSF8, TOLLIP, TOR2A, TP53, TRAF1, TRAF2, TRAF3, TRAF4, TRAF5, TRAF6, TUBB, TUBB3, TYK2, UBB, UBE2L3, ULBP2, VAV3, VCAM1, VEGFA, VEGFB, VIPR1, VTN, WFDC2, XBP1, XCL1, XCR1, YWHAZ, ZAP70, ZBTB16, ZC3HAV1L, ZEB1

Column: Table6.xlsx-127gene_ind_-BYlt_05-Supplemmentary_Table_6; Table6.xlsx-127gene_ind_-BYlt_05-Unnamed_4
Genes (120): ADIPOQ, AHR, B2M, BATF3, BCL2L11, BST1, C1R, C1S, C7, CALCA, CCL13, CCL17, CCL18, CCL2, CCL21, CCL22, CCL8, CD163, CD1A, CD274, CD276, CD4, CD58, CD74, CD82, CHIT1, CIITA, CLEC5A, CLEC7A, CMKLR1, CR1, CSF1, CSF3R, CXCL11, CXCL12, CXCL16, CXCL17, CXCL8, CYBB, EGR2, EREG, FCER1A, FCER1G, FCGR2A, FCGR2B, FN1, FOXP3, GBP1, GNLY, GPR183, GZMB, ICAM1, IDO1, IFNAR2, IGF2, IL10RA, IL1B, IL2RA, IL2RB, IL33R, IL4R, IL6, IL7R, IRF1, ITGAM, ITGAX, ITGB2, JAK1, JAK2, KLK6, LCN10, LCN6, LCP2, LIF, LILRB5, LTBP2, LY96, LYN, MALT1, MBP, MRC1, MSR1, NAMPT, NGFR, NLRP3, NOD1, NOX4, OSMR, PLA2G2A, PLAAT4, PLXNC1, PSMB8, PSMB9, PTGS2, PTPN6, RELB, RUNX1, S100A10, S100A11, S100A6, S100A8, SERPING1, SKI, SOCS3, SPP1, STAT2, STAT4, TAGAP, TAP1, TFRC, TGFB3, TGFBI, TGFBR1, TICAM1, TMPRSS6, TNFRSF11A, TNFRSF21, TNFSF10, TRAF1, VCAM1

Column: Table6.xlsx-40_diff_expressed_genes-Unnamed_0; Table6.xlsx-40_diff_expressed_genes-Unnamed_4
Genes (39): BCL2L11, BST1, C1R, C1S, C7, CALCA, CCL21, CMKLR1, CR1, CSF1, CXCL11, CXCL12, CXCL16, CXCL17, EGR2, FN1, GBP1, GPR183, GZMB, IDO1, IFNAR2, IL33R, IL7R, JAK2, LCN10, LCN6, LCP2, LTBP2, MALT1, NLRP3, PLAAT4, S100A11, S100A6, SERPING1, SKI, STAT4, TAP1, TNFRSF21, VCAM1

Column: Table9.xlsx-Supp_Tab_9_TCGA_Samples-Supplementary_Table_9; Table9.xlsx-Supp_Tab_9_TCGA_Samples-Unnamed_4; Table9.xlsx-Supp_Tab_9_TCGA_Samples-Unnamed_8
Genes (714): ABCB1, ABCC4, ABCF1, ABL1, ACVR1B, ACVRL1, ADA, ADIPOQ, ADIPOR2, ADM2, AEN, AGTR1, AHR, AICDA, AIRE, AKT3, ALAS1, ANGPT1, ANGPTL1, ANXA6, APOM, APP, AR, ARG1, ARG2, ARHGDIB, ATG10, ATG12, ATG16L1, ATG5, ATG7, ATM, AVPR1A, AVPR2, B2M, B3GAT1, BATF, BATF3, BAX, BCAP31, BCL10, BCL2, BCL2L11, BCL3, BCL6, BDNF, BID, BLNK, BMP2, BMP4, BMP8A, BMP8B, BRAF, BST1, BST2, BTK, BTLA, C1QA, C1QB, C1QBP, C1R, C1S, C2, C3, C4BPA, C5, C6, C7, C8A, C8B, C8G, C9, CALCA, CALCRL, CALR, CAMP, CANX, CARD9, CASP1, CASP10, CASP2, CASP3, CASP8, CBLB, CCL11, CCL13, CCL17, CCL19, CCL2, CCL20, CCL21, CCL22, CCL24, CCL26, CCL7, CCL8, CCN1, CCND3, CCR1, CCR10, CCR2, CCR5, CCR6, CCR7, CCR8, CCRL2, CD14, CD160, CD163, CD164, CD19, CD1A, CD1D, CD2, CD209, CD22, CD244, CD247, CD27, CD274, CD276, CD28, CD34, CD36, CD3D, CD3E, CD4, CD40, CD40LG, CD44, CD46, CD48, CD5, CD53, CD55, CD58, CD59, CD6, CD7, CD70, CD74, CD79A, CD79B, CD80, CD81, CD82, CD83, CD86, CD8A, CD8B, CD9, CD96, CD99, CDH5, CDKN1A, CEACAM1, CEACAM6, CEACAM8, CEBPB, CETP, CFB, CFD, CFH, CFI, CFP, CHGB, CHIT1, CHUK, CIITA, CISH, CKLF, CLCF1, CLDN4, CLEC4A, CLEC4E, CLEC5A, CLEC6A, CLEC7A, CLU, CMKLR1, CMTM8, CNTFR, CR1, CR2, CRABP1, CRABP2, CRADD, CRLF1, CSF1, CSF1R, CSF2, CSF2RB, CSF3R, CTF1, CTLA4, CTNNB1, CTSC, CTSG, CTSS, CUL9, CX3CL1, CX3CR1, CXCL1, CXCL10, CXCL11, CXCL12, CXCL13, CXCL14, CXCL16, CXCL17, CXCL2, CXCL8, CXCL9, CXCR1, CXCR2, CXCR3, CXCR4, CXCR6, CYBB, CYSLTR2, DEFB1, DEFB4A, DPP4, DUOX2, DUSP4, EBI3, EDN3, EDNRB, EEF1G, EGF, EGFR, EGR1, EGR2, ELP1, ENG, ENTPD1, EOMES, ERAP2, EREG, ESR1, ESRRA, ESRRG, ETS1, F2RL1, FABP4, FADD, FAS, FCAR, FCER1A, FCER1G, FCGR2A, FCGR2B, FCGRT, FGF11, FGF12, FGF17, FGF2, FGF7, FGF9, FGFR3, FKBP5, FLT1, FLT4, FN1, FOS, FOXP3, FYN, G6PD, GAPDH, GATA3, GBP1, GBP5, GDF15, GFI1, GHR, GLP1R, GNAI1, GNLY, GPI, GPR183, GUSB, GZMA, GZMB, GZMK, HAMP, HAVCR2, HFE, HLA-DOB, HPRT1, HRAS, HSPA5, ICAM1, ICAM2, ICAM3, ICAM5, ICOS, ICOSLG, IDO1, IFI16, IFI35, IFIH1, IFIT2, IFITM1, IFNAR1, IFNAR2, IFNB1, IFNG, IFNGR1, IGF1, IGF1R, IGF2, IGF2R, IKBKB, IKZF1, IKZF2, IKZF3, IL10, IL10RA, IL11RA, IL12A, IL12B, IL12RB1, IL13, IL13RA1, IL15, IL16, IL17A, IL17B, IL17D, IL17F, IL17RD, IL18, IL18R1, IL18RAP, IL19, IL1A, IL1B, IL1R1, IL1R2, IL1RAP, IL1RN, IL2, IL20, IL21, IL21R, IL22, IL22RA1, IL22RA2, IL23A, IL23R, IL26, IL27, IL2RA, IL2RB, IL2RG, IL3, IL32, IL33R, IL36R, IL4, IL4R, IL5, IL6, IL6R, IL6ST, IL7, IL7R, IL9, ILF3, INHBB, IRAK1, IRAK2, IRAK3, IRAK4, IRF1, IRF3, IRF4, IRF5, IRF7, IRF8, IRGM, ITGA2B, ITGA4, ITGA5, ITGA6, ITGAE, ITGAL, ITGAM, ITGAX, ITGB1, ITGB2, ITLN1, ITLN2, JAK1, JAK2, JAK3, JUN, KCNJ2, KDR, KIR3DL1, KIR3DL2, KIR3DL3, KIT, KITLG, KL, KLK6, KLKB1, KLRB1, KLRC1, KLRC2, KLRC3, KLRC4, KLRD1, KLRF1, KLRF2, KLRG1, KLRG2, KLRK1, LAG3, LAIR1, LAMP3, LCK, LCN10, LCN2, LCN6, LCP2, LEF1, LGALS3, LGMN, LIF, LIFR, LILRA1, LILRA2, LILRA4, LILRA5, LILRA6, LILRB1, LILRB2, LILRB3, LILRB4, LILRB5, LITAF, LTA, LTB4R, LTB4R2, LTBP2, LTBP3, LTBR, LTF, LY96, LYN, MAF, MALT1, MAP4K1, MAP4K2, MAP4K4, MAPK1, MAPK11, MAPK14, MAPKAPK2, MAPT, MARCO, MASP1, MASP2, MBL2, MBP, MCL1, MDK, MET, MIF, MME, MR1, MS4A1, MSR1, MUC1, MX1, MYD88, NAMPT, NCAM1, NCF4, NCR1, NFATC1, NFATC2, NFATC3, NFIL3, NFKB1, NFKB2, NFKBIA, NFKBIZ, NGFR, NLRP3, NOD1, NOD2, NOS2, NOTCH1, NOTCH2, NOX4, NOX5, NPR1, NPR3, NR4A1, NR5A2, NRP2, NT5E, OAZ1, OSGIN1, OSMR, PAK3, PAX5, PDCD1, PDCD1LG2, PDCD2, PDGFB, PDGFD, PDGFRB, PDIA3, PGF, PIGR, PIK3R3, PLA2G2A, PLA2G2E, PLAAT4, PLAU, PLAUR, PLXNB3, PLXNC1, PML, PNOC, POLR1B, POLR1G, POLR2A, POU2F2, PPARG, PPBP, PPIA, PRDM1, PRDX1, PRF1, PRKCA, PRKCB, PRKCD, PRKCQ, PSMB10, PSMB5, PSMB7, PSMB8, PSMB9, PSMC2, PSMD7, PTAFR, PTGDS, PTGER4, PTGS2, PTK2, PTK2B, PTPN2, PTPN22, PTPN6, PTPRC, PYCARD, RAC3, RAET1G, RAF1, RAG1, RAG2, RARB, RARG, RASGRP3, RBP5, RBP7, RELA, RELB, ROBO3, RORC, RPL19, RPL8, RPS11, RTRAF, RUNX1, RXFP1, RXRG, S100A1, S100A10, S100A11, S100A5, S100A6, S100A8, S100A9, S1PR1, SCTR, SDC3, SDC4, SDHA, SELE, SELL, SELPLG, SEMA3D, SEMA3E, SEMA6A, SERPING1, SH2D1A, SHC3, SIGIRR, SKI, SLAMF1, SLAMF6, SLAMF7, SLC2A1, SLPI, SMAD3, SMAD5, SOCS1, SOCS3, SPINK5, SPP1, SRC, SSTR2, STAB2, STAT1, STAT2, STAT3, STAT4, STAT5A, STAT5B, STAT6, STC1, STING1, SYK, TAGAP, TAL1, TAP1, TAP2, TAPBP, TBK1, TBP, TBX21, TCF4, TCF7, TERT, TFRC, TG, TGFA, TGFB1, TGFB2, TGFB3, TGFBI, TGFBR1, TGFBR2, THY1, TICAM1, TIGIT, TIRAP, TLR1, TLR2, TLR3, TLR4, TLR5, TLR7, TLR8, TLR9, TMPRSS6, TNF, TNFAIP3, TNFAIP6, TNFRSF10C, TNFRSF11A, TNFRSF11B, TNFRSF12A, TNFRSF13B, TNFRSF13C, TNFRSF14, TNFRSF17, TNFRSF19, TNFRSF1B, TNFRSF21, TNFRSF4, TNFRSF8, TNFRSF9, TNFSF10, TNFSF11, TNFSF12, TNFSF13B, TNFSF15, TNFSF4, TNFSF8, TOLLIP, TOR2A, TP53, TRAF1, TRAF2, TRAF3, TRAF4, TRAF5, TRAF6, TUBB, TUBB3, TYK2, UBB, UBE2L3, ULBP2, VAV3, VCAM1, VEGFA, VEGFB, VIPR1, VTN, WFDC2, XCL1, XCR1, YWHAZ, ZAP70, ZBTB16, ZC3HAV1L, ZEB1
